Paper: PMC9128083
Gene lists read by software from the paper's tables and supplementary files (Rummagene). Names were converted to human gene symbols, whatever the organism studied; row order is not kept.

Column: 12979_2022_278_MOESM1_ESM.docx-4-Gene_name; 12979_2022_Article_278.nxml--Gene_name
Caption: cell lines, we estimate a low sequencing error rate of 0.045% (~ 1/2200 bp; **Supplementary Note**)  Additional file 1
Genes (11): ASXL1, CBL, DNMT3A, GNB1, PPM1D, SF3B1, TET2, TP53, U2AF1, ZBTB33, ZNF318

Column: 12979_2022_278_MOESM2_ESM.xlsx-Table_S2-Unnamed_8
Caption: Additional file 2
Genes (14): ASXL1, CBL, DNMT3A, GNB1, IDH1, IDH2, JAK2, PPM1D, SF3B1, TET2, TP53, U2AF1, ZBTB33, ZNF318
